Paper: PMC4825698
Gene lists read by software from the paper's tables and supplementary files (Rummagene). Names were converted to human gene symbols, whatever the organism studied; row order is not kept.

Column: v1.xml-Extended_Data_Table_1-Gene_ID
Genes (5): ABCA6 CD33 GPC1 SLITRK4 TSPAN4
